Paper: PMC3766266 (part 46 of 105)
Gene lists read by software from the paper's tables and supplementary files (Rummagene). Names were converted to human gene symbols, whatever the organism studied; row order is not kept.

Column: 1476-4598-12-70-S6.xlsx-c2_all_v3_1_symbols_7ARACNE_FAe-Unnamed_88
Genes (1106): A4GALT, AADAC, ABCA1, ABCA8, ABCB5, ABCD1, ABCG2, ABCG5, ABLIM1, ACACA, ACKR3, ACP2, ACTA2, ACTB, ACTC1, ACTG1, ACTN1, ADAMTS2, ADCY3, ADGRA3, ADGRD1, ADH1A, ADO, AGK, AGO2, AHCY, AHI1, AHNAK2, AIMP1, AK1, AKAP13, AKAP8, AKR1C1, AKR1D1, AKT3, ALDH1A2, ALDH2, ALDH3B2, ALDOA, ALG13, ALG2, AMMECR1, ANAPC13, ANAPC5, ANGPTL2, ANK2, ANKRD27, ANPEP, ANXA9, AOX1, AP1S2, APH1B, APLNR, APOC1, APOC2, ARAP2, ARFGAP1, ARHGAP25, ARHGAP28, ARK2C, ARL6IP5, ARLN, ARMC10, ARNT2, ASB3, ASH2L, ASPH, ATG12, ATL2, ATP2A1, ATP2A2, ATP2A3, ATP5F1C, ATP5MC1, ATP6V1G2, ATP8B1, AURKA, AZGP1, AZI2, B2M, B3GNT4, B3GNT6, B4GALNT4, B4GALT5, B4GALT6, BACE2, BAD, BAMBI, BATF, BBC3, BCKDHA, BCL10, BCL2L2, BCOR, BEX2, BHLHE41, BICD2, BIK, BIRC2, BIRC5, BORCS7, BRCA1, BRD8, BRINP3, BRMS1L, BSG, BST1, BST2, BTG2, BTLA, BUB1, C1QL1, C1orf216, CA12, CAB39L, CACNA2D3, CACNB3, CALM1, CALM2, CAMK2B, CAMK2G, CAMSAP1, CANT1, CAPG, CAPN3, CAV1, CBS, CBX3, CCDC39, CCDC68, CCL13, CCL20, CCL4L1, CCL7, CCNA2, CCND2, CCNE1, CCNT1, CCPG1, CD14, CD163, CD2, CD200R1, CD226, CD36, CD48, CD53, CD68, CD72, CD74, CD79B, CDC20, CDC45, CDC50B, CDC6, CDCA3, CDCP1, CDH5, CDK7, CDKN1A, CDKN2AIP, CDR2L, CDX1, CEBPD, CENATAC, CENPA, CENPE, CENPF, CENPI, CENPN, CERS6, CFAP96, CFI, CFTR, CGN, CGNL1, CHD1, CHD2, CHD3, CHGB, CHKA, CIITA, CIMIP1, CKAP4, CKS1B, CKS2, CLDN15, CLDN8, CLGN, CLMN, CLMP, CLSPN, CLVS1, CMTM4, CNTLN, COA5, COASY, COL12A1, COL15A1, COL1A2, COL27A1, COL4A3, COL4A4, COL6A3, COL9A3, COPRS, COPZ2, COQ9, CORO1A, COX7A2L, CP, CPNE7, CPNE9, CPVL, CRABP1, CRELD1, CRISPLD1, CRYBG2, CSF1, CSK, CSPG5, CSPP1, CST3, CTDSPL, CTH, CTNNB1, CTNND2, CTSB, CTSC, CTSL, CUL1, CUL4A, CWC15, CXCL1, CXCL13, CXCL3, CXCL6, CXorf38, CYCS, CYP1B1, CYP24A1, CYP2D6, DAAM2, DAPK3, DBN1, DCPH1, DCUN1D4, DDC, DDHD2, DDR1, DDT, DDX21, DEPP1, DES, DHRS13, DHRS2, DHRS9, DICER1, DKK3, DNAH17, DNAJB9, DNAJC12, DND1, DPYSL3, DRAP1, DUSP14, DUSP4, DUSP7, EAF1, EBI3, ECE2, ECHDC1, ECT2, EDC3, EDEM1, EDF1, EEF1A2, EEPD1, EFNA1, EFS, EGF, EGLN3, EIF2AK3, EIF4A1, ELOA, ELOVL4, EMG1, EMP1, EMP2, EMP3, ENC1, ENOSF1, ENPP1, EPB41, EPCAM, EPHX1, EPPK1, EPS8, ERBB3, ERGIC3, ERO1A, ETFBKMT, EVI2A, EXO1, EXOC4, EXOSC1, EXT1, EZH1, F10, F9, FAAH, FABP3, FADD, FAHD1, FAM117B, FAM169A, FAM171A1, FAM20C, FARP2, FAS, FASLG, FBLN1, FBN2, FBRSL1, FBXO17, FBXO28, FDFT1, FERMT1, FES, FEZF1, FGF1, FGF12, FGF18, FGF19, FGF3, FGF8, FGFR2, FGGY, FHL1, FHOD1, FLAD1, FLNA, FMOD, FMR1, FNBP4, FOSB, FOXB1, FOXD1, FRMPD4, FURIN, FUT8, FYB1, FZD2, G0S2, GAA, GADD45B, GADD45G, GALNT5, GALR2, GAMT, GAREM1, GATAD2B, GBE1, GCKR, GDF10, GDI2, GEM, GEMIN4, GGT5, GGTA1, GINS1, GJA1, GJB4, GLDC, GLRX, GM2A, GMNN, GMPR, GNAI2, GNG13, GNG7, GNG8, GNPDA1, GOSR2, GPATCH4, GPC6, GPER1, GPR88, GPRC5A, GPRC5B, GPSM3, GPX5, GRB2, GRIA3, GRIK4, GRK2, GRK3, GRK6, GRPEL1, GRPR, GSK3A, GTF2I, H1-10, H2AC16, H2AC6, H2AC7, H2AX, H2BC21, H2BC5, H2BW1, H3-4, H4C15, H4C9, HABP4, HAS3, HAUS2, HAUS6, HAUS7, HBEGF, HBS1L, HCRTR1, HDAC3, HDGFL3, HDHD5, HERC5, HERPUD1, HES1, HEXB, HIBADH, HIVEP2, HK2, HLA-DMB, HLA-DRA, HLA-DRB1, HLF, HMBS, HMG20B, HMGB1, HMGN2, HMGN3, HMMR, HNRNPA2B1, HOXA11, HOXB2, HOXD8, HP, HPS4, HRH2, HS3ST1, HSP90AA1, HSPA1A, HSPA2, HSPB7, HTR2B, IBSP, ICAM1, ICAM5, IDI1, IER2, IER5L, IFI16, IFIT1, IFIT2, IFITM2, IFITM3, IFNA13, IFNA16, IFNGR1, IFT122, IGF2, IGFBP4, IL11RA, IL18R1, IL36A, IL36G, IL3RA, IL6R, IL6ST, IMPDH1, INHA, INHBA, INPP5K, INSL3, INTS12, IPO13, IRF7, IRF9, ISG15, ITCH, ITGAV, ITGB3, JAG2, JAK1, JUN, JUNB, KCND2, KCNH2, KCNH6, KCNJ6, KDELR3, KDF1, KDM7A, KIAA0513, KIF11, KIF23, KIF2C, KIF3B, KIF5A, KLF2, KLF7, KLHL25, KLHL41, KPNA2, KPNB1, KRT14, LARS1, LAT, LBR, LCE3D, LDHAL6A, LDLR, LDLRAD4, LEFTY1, LEMD1, LEPR, LGALS1, LGALS4, LGALSL, LGMN, LHX6, LIN54, LIPG, LITAF, LMNB2, LOXL1, LRP2, LRRN4CL, LSM12, LTAP1, LTB4R, LTBP1, LTC4S, LY75, LYL1, LYPD6, MACROD1, MACROH2A1, MAGEA6, MAGEC1, MAL, MAN2A2, MAP1B, MAP2K4, MAP3K2, MAP3K8, MAP3K9, MAP4K4, MAP9, MAPK3, MAPK8IP3, MARCHF5, MARCKSL1, MARK4, MAST4, MATN2, MATN3, MCC, MCL1, MCM3, MCM6, MCUB, MDC1, MDK, ME1, MEF2C, MELTF, MET, METTL21A, MFAP1, MGAT2, MGST1, MGST2, MICAL2, MIEN1, MINDY3, MIX23, MKKS, MKNK1, MLN, MLST8, MMP17, MMP8, MOB1B, MPL, MPP2, MPP7, MR1, MRC2, MRPS28, MS4A1, MS4A6A, MSH3, MSH6, MSLN, MST1, MST1R, MT1A, MT2A, MT3, MTAP, MTMR2, MTRF1L, MUC1, MUC5AC, MX2, MXI1, MYBL1, MYC, MYCL, MYEOV, MYH10, MYL3, MYL6, MYL9, MYOD1, NAP1L2, NCAPD3, NCAPH, NCKIPSD, NDUFA12, NDUFB9, NDUFS1, NDUFS6, NDUFV2, NECAP2, NEMP1, NF1, NFE2L3, NFKBIE, NHERF1, NIP7, NIPAL1, NKX3-1, NME3, NMU, NNT, NOP53, NOP58, NOTCH1, NPAT, NPR3, NQO1, NR3C1, NRBP2, NRG1, NRG2, NRN1, NRXN2, NSL1, NSMCE2, NT5C, NT5C1A, NT5E, NTF3, NTS, NUDT21, NUP85, NUP98, NXF2, NXN, NXPH4, OLFML2A, OPLAH, OPN1MW, OPN3, OPN5, OR1A2, OR6T1, OR7G1, ORAI2, OSBP, OSBPL3, OSMR, OSR2, OTC, OTUD5, P2RX5, P4HA1, PAFAH2, PAH, PAK1, PAK1IP1, PAK5, PAPOLG, PARN, PARP4, PAX7, PAX9, PC, PCCB, PCDHA13, PCDHGA8, PCK2, PCLO, PDE4D, PDE4DIP, PDIA5, PDK2, PDLIM5, PDZK1, PECR, PEDS1, PET100, PEX19, PFKP, PGAM1, PGLYRP1, PHB1, PHF14, PIGX, PIK3CA, PIK3CB, PIK3R1, PIK3R2, PIM1, PINK1, PITPNA, PITX2, PJA2, PKLR, PKN2, PLA1A, PLCB4, PLCD4, PLCG1, PLCL1, PLD6, PLEKHA2, PLEKHA7, PLEKHF2, PLOD1, PLPBP, PLSCR3, PML, PNMA8A, PNP, PNPO, POLA1, POLG, POLH, POLR2C, POLR2E, PPIA, PPP1R14B, PPP1R15A, PPP1R3B, PPP3R1, PPTC7, PRC1, PRDM12, PRELP, PRICKLE2, PRIM1, PRIM2, PRKACB, PRKACG, PRKAR1A, PRKCD, PRKCG, PROM1, PRPF31, PRPS1, PRRG1, PRRG2, PSD3, PSMA7, PSMB2, PSMB8, PSMB9, PSMC4, PSMD1, PSMD14, PSMD8, PTBP1, PTDSS1, PTEN, PTGER2, PTHLH, PTMA, PTPRE, PTPRF, PTPRM, PTPRN2, PTPRS, PTPRZ1, PTX3, PUM1, PUM3, PUS1, PYY, QSOX1, RAB11FIP1, RABGAP1L, RAC1, RAC3, RAD51, RALGPS2, RAP1GAP, RAPGEF2, RARRES1, RARRES2, RASGEF1A, RB1, RBCK1, RBM10, RBMX, RCC2, REL, RESF1, RFC2, RFK, RGS12, RGS16, RHBG, RHOBTB3, RHOJ, RIPK1, RNASE1, RND3, RNF128, RNF187, RNF20, RNF213, RNPEPL1, RPAIN, RPL13A, RPL24, RPL30, RPL31, RPL37, RPL7, RPP30, RPS12, RPS18, RPS21, RPS27, RPS28, RPS3, RPS3A, RPS4X, RPS6, RPS6KA2, RPS6KA3, RPS6KA4, RTN4R, RYR3, S100A10, S100A6, S100A9, S100B, SACK1D, SANBR, SAT1, SCGB2A2, SCN1B, SCPEP1, SCUBE3, SDHC, SDHD, SEC23A, SEC63, SELENOP, SEMA4C, SEMA4D, SEPTIN6, SERPINA10, SERPINB7, SF3A1, SF3B2, SF3B3, SFT2D2, SFXN2, SGCA, SGK1, SGMS1, SH3BP4, SH3GLB2, SHC1, SHISA5, SHMT2, SIK3, SIKE1, SIPA1L1, SIRT3, SIVA1, SKP1, SKP2, SLBP, SLC10A1, SLC12A8, SLC14A1, SLC16A3, SLC17A9, SLC19A1, SLC22A3, SLC22A6, SLC25A31, SLC25A36, SLC25A40, SLC26A11, SLC27A3, SLC2A3, SLC30A10, SLC31A2, SLC39A14, SLC39A8, SLC4A4, SLC50A1, SLC5A6, SLC60A1, SLC66A3, SLC67A1, SLC6A13, SLC6A18, SLC6A6, SLC7A8, SMAD2, SMAP1, SMG9, SMS, SNCG, SNRNP40, SNRPA, SNRPA1, SNRPF, SORT1, SOS1, SOSTDC1, SOX4, SPAG9, SPC25, SPEN, SPI1, SPOP, SPP1, SPRY4, SPTBN1, SQOR, SRPK2, SRRD, SRSF10, SRSF3, SSBP2, SSBP3, SSR1, SSR4, SSRP1, ST3GAL1, STAMBPL1, STARD13, STAT6, STC2, STING1, STK10, STK17A, STK24, STOM, STUB1, STX12, SUB1, SUPT4H1, SWAP70, SYMPK, SYNE2, SYNM, TACSTD2, TAF12, TAF1A, TAF2, TAS2R38, TBC1D1, TBC1D5, TBXA2R, TCF7, TCF7L1, TCN1, TEF, TEX36, TFAP4, TFG, TFRC, TGM1, TGOLN2, TH, THAP3, THBS2, THG1L, TIMP4, TK2, TKT, TLCD1, TLE3, TLE5, TLR3, TMEM119, TMEM140, TMEM151A, TMEM200A, TMEM231, TMEM256, TMEM33, TMEM65, TMEM82, TMF1, TMT1A, TNFAIP3, TNFRSF12A, TNFRSF4, TNFRSF9, TNIP3, TNPO1, TOM1L2, TOP1, TOP2A, TP53BP2, TP63, TRADD, TRAF6, TRIM38, TRIM62, TRIO, TRIOBP, TRIP13, TSPAN32, TSPAN6, TSPO, TTC33, TUBB2A, TUBB6, TUBG1, TYMS, TYR, TYRO3, UBA52, UBAC1, UBE2C, UBE3C, UBQLN1, UBR1, UBR7, UBTF, UCKL1, UGP2, UHRF1, UPP1, UQCC6, UQCRC1, UQCRFS1, UQCRH, URI1, USP17L2, UST, UXS1, VAMP5, VCAM1, VDAC1, VDR, VEGFA, VPS4A, VSIG10, WARS1, WBP1L, WDR46, WDR47, WDR76, WIPI1, WNK1, WNK2, WNT3, WNT4, WNT7A, WSB1, WWP2, XRCC4, YARS1, YBX3, YWHAB, YWHAG, YWHAQ, ZBTB17, ZBTB18, ZDHHC21, ZFP36, ZFP36L1, ZFX, ZFYVE28, ZGRF1, ZIC1, ZMYM1, ZNF510, ZNF814, ZSCAN18, ZSCAN9, ZWINT, ZXDA, ZYX

Column: 1476-4598-12-70-S6.xlsx-c2_all_v3_1_symbols_7ARACNE_FAe-Unnamed_89
Genes (1083): ABCC10, ABCG5, ABI3BP, ABRACL, ABTB3, ACACA, ACHE, ACO2, ACOD1, ACOT13, ACP2, ACSL3, ACSL4, ACSL5, ACTA2, ACVR1B, ACVRL1, ADAMTS1, ADAR, ADCY3, ADGRF1, ADGRG6, ADORA2A, AFAP1L1, AHCY, AIF1, AIG1, AK5, AK7, AKAP11, AKAP17A, AKIRIN1, AKR1B1, AKR1C1, AKR1C3, AKT2, ALCAM, ALDH18A1, ALDH1A3, ALDH5A1, ALDOA, ALK, ALPL, AMIGO2, ANAPC5, ANKMY2, ANKRD1, ANKRD49, ANO4, ANP32A, ANXA1, ANXA2, ANXA9, AOC2, AOC3, AP1B1, APC, APOBEC3C, AQP3, AQP5, ARFGEF1, ARFIP1, ARFRP1, ARHGAP24, ARHGAP35, ARIH2, ARMC7, ASAP1, ASNS, ASXL2, ATF3, ATP10A, ATP10D, ATP13A3, ATP1A1, ATP1A3, ATP1B1, ATP2A1, ATP5MF, ATP5PF, ATP6V0D1, ATP6V0E1, ATP6V1A, ATP8A1, ATP9A, ATXN7L3B, B4GALT5, B4GALT6, BACC1, BACH2, BCKDHB, BEND3, BET1, BEX3, BHLHE40, BICD1, BIRC3, BIRC5, BLK, BLM, BMAL1, BOP1, BRCA1, BRD3, BRD3OS, BRPF1, BTG2, BTK, C12orf75, C17orf67, C1QA, C2CD2L, C3, C4orf33, C5, CA1, CA12, CA7, CACNA1B, CALM1, CALM2, CALML4, CALU, CAMKK2, CAPG, CAPNS1, CAPS, CAPSL, CARD19, CASP7, CASP9, CAST, CAV1, CAV2, CAV3, CAVIN3, CBX5, CCDC191, CCDC198, CCDC43, CCDC93, CCKBR, CCL18, CCL2, CCL23, CCL4L1, CCL5, CCNA1, CCNA2, CCNC, CCND1, CCNE2, CCNG2, CCNH, CCR5, CCT2, CCT5, CD2, CD200, CD24, CD46, CD53, CD63, CD84, CDC23, CDC25A, CDC25C, CDC6, CDH1, CDH12, CDH13, CDH17, CDK2, CDK2AP2, CDK7, CDKAL1, CDKL5, CDO1, CEP164, CEP350, CES1, CFP, CGNL1, CHPF, CKAP2, CKB, CLCN5, CLDN2, CLIC2, CLP1, CLTC, CMAS, CNDP2, COL12A1, COL20A1, COL4A3, COL6A1, COMMD3, COPS5, COQ8A, CORO1A, COTL1, COX5B, CP, CPE, CPEB3, CPT2, CRABP1, CRACR2B, CRADD, CRAMP1, CRIM1, CRIP1, CRISP3, CRTAC1, CRY1, CRYBG2, CSF3, CSNK1A1, CSRP2, CSTA, CTNNA1, CTSB, CTSE, CTSO, CUX1, CXCL1, CXCL14, CXCL9, CYB561A3, CYB5A, CYC1, CYP1B1, CYP20A1, CYP4F2, CYP7A1, DAB2, DAPK1, DBH, DBT, DCAF17, DCLRE1C, DCN, DCPH1, DDIT4, DEAF1, DECR1, DHFR, DHRS3, DHRS4, DHRS9, DHX9, DIAPH1, DKK1, DLK1, DLL3, DLX6, DMXL2, DNAJB4, DNAJC1, DNAJC19, DNAJC5, DNASE1L2, DNTTIP2, DOCK2, DPP4, DPYSL3, DR1, DRC5, DROSHA, DUSP1, DUSP11, DUSP4, DUSP6, DXO, DYNLL1, E2F6, EBI3, EBP, ECT2, EDIL3, EEF1E1, EEF2K, EFHD2, EFNA1, EFNA3, EFNB2, EGR1, EGR3, EHD1, EID2, EID3, EIF1AY, EIF2S1, EIF4EBP1, ELOA, ELOVL5, ELOVL6, ELOVL7, ENDOU, ENGASE, ENO3, ENTPD5, EP300, EPB41L4B, EPHB1, EPHX1, ERBB4, ERN1, ESAM, ESD, ESR1, ETS2, EVI2A, EXOC1, EXOSC2, EXOSC3, F11R, F13A1, F13B, FABP3, FAH, FAM171A1, FAM181A, FAM9B, FAR2, FAS, FASN, FAU, FBXO5, FCER1G, FCGBP, FCMR, FCN3, FECH, FGF10, FGF4, FGF7, FGFR2, FGL1, FGR, FHL1, FLCN, FLT4, FNBP1, FOLH1, FOXO4, FOXP1, FPR1, FRMPD1, FRY, FSTL1, FTL, GABBR1, GABRP, GADD45B, GADD45G, GALNT3, GALNT4, GALNT5, GALNT7, GAPDH, GAR1, GAS2L3, GAS6, GBGT1, GBP2, GCDH, GCLM, GDPD3, GDPD5, GFPT1, GHSR, GIMAP2, GLE1, GM2A, GML, GNAI1, GNAI3, GNB1, GNG2, GOLT1A, GPCPD1, GPD1L, GPR132, GPR34, GPR35, GPR87, GPRC6A, GPSM1, GRAMD2A, GRAMD4, GRB2, GREM2, GRIK5, GRM7, GSN, GSTP1, GSX1, GTF2H1, GTF2I, GTPBP4, GUCY1A1, GULP1, H2AC18, H2AZ1, H2BC1, H2BC12L, H2BC17, H2BC21, H3C1, H4C9, HAPLN3, HBS1L, HCRTR2, HDAC10, HDAC6, HEMK1, HEXA, HIBCH, HIF1AN, HINT2, HK3, HLA-DRA, HLA-DRB1, HMG20A, HMGCS2, HMGN4, HNMT, HNRNPH1, HNRNPM, HOXA11, HPRT1, HSBP1, HSP90AA1, HSP90AB1, HSPA2, HSPA5, HSPA6, HSPD1, HSPH1, ICAM3, ID1, ID2, ID3, IDH3A, IDI1, IDS, IFI27, IFI30, IFNA1, IFNA16, IFNA17, IFNG, IFT81, IGFBP3, IGFBP5, IL11RA, IL2RA, IMPA1, INAVA, INHBA, INSR, IQGAP1, IRS1, IRS2, IRX2, ISCU, ISG15, ISG20, ISG20L2, ISOC2, ITIH5, ITK, ITM2A, ITPR1, ITPR2, JADE1, JAM2, JUN, JUNB, KAT2B, KCNF1, KCNJ9, KCNK16, KCTD3, KDM1A, KHDC4, KIF21B, KIF22, KIF23, KIF2C, KIF9, KITLG, KLF11, KLF4, KLF6, KLHL8, KLK11, KMT2E, KPNA2, KRT16, KRT18, KRT23, KRTAP9-3, KYNU, LAMA3, LAMA4, LAMB4, LAMP2, LAMP3, LAPTM4A, LARP7, LATS2, LBR, LDLR, LGALS1, LMBRD1, LMCD1, LMNA, LMNB1, LMO4, LPGAT1, LPIN2, LPL, LPP, LRFN4, LRP4, LRP8, LRPAP1, LRR1, LRRFIP1, LSP1, LSR, LTBP4, LYPD6, MACC1, MACF1, MACIR, MAFB, MAP2K1, MAP2K7, MAP3K8, MAPK6, MAPK7, MAPKAP1, MAPKAPK2, MARCKS, MARK3, MARVELD3, MB21D2, MBP, MCM2, MCM4, MCM7, MDH1B, MDM2, ME2, MEX3A, MFAP1, MFAP3L, MFAP5, MFSD11, MGARP, MGP, MGST2, MKKS, MLX, MMP14, MMP19, MOAP1, MOCOS, MOK, MOSPD2, MPDZ, MPP2, MPPED2, MPZL2, MRPL38, MRPL9, MRPS17, MRPS7, MS4A6A, MSL1, MSR1, MT1E, MT2A, MTHFD2, MTMR1, MTNR1B, MTR, MUC1, MUC6, MXD3, MYADM, MYC, MYCN, MYD88, MYG1, MYL10, MYL12B, MYL9, MYO10, N4BP2, N4BP2L2, NAALAD2, NALF2, NANOS1, NAP1L1, NBPF10, NCALD, NCBP3, NCOR1, NDRG1, NDRG2, NDUFA13, NDUFA8, NDUFB2, NDUFB3, NDUFC1, NDUFS3, NDUFS7, NEDD4, NEDD8, NEFH, NFAM1, NFAT5, NFKBIZ, NGLY1, NHERF1, NHERF2, NIPBL, NISCH, NMB, NOL12, NOLC1, NONO, NOX3, NPC2, NPM1, NPPA, NPTN, NPY1R, NRF1, NRG1, NSUN4, NT5C2, NT5E, NUDT21, NUP214, NUP43, NUP85, OAZ1, OAZ2, ODC1, ODR4, OGA, OGN, OIP5, OR1M1, OR4D2, OR4D5, OR4K15, OR4N4, OR5T1, OSBPL3, OSTF1, PACRG, PAM16, PANX2, PARD6A, PARG, PARP1, PAWR, PAX9, PCCA, PCDH18, PCDHB16, PCF11, PCLAF, PCNT, PDE4DIP, PDE8A, PDGFA, PDGFRB, PDK1, PDLIM5, PDPN, PELI1, PERP, PEX1, PEX16, PEX5, PFDN1, PGAM2, PGK1, PGLS, PHB2, PHLDA2, PIAS3, PIGB, PIK3CB, PIK3CD, PIK3R1, PIR, PKIA, PLA2G1B, PLA2G3, PLAAT3, PLAU, PLAUR, PLCB3, PLCG2, PLD3, PLEKHF2, PLG, PLOD3, PLP2, PLPP2, PLPP3, PLTP, PMEPA1, PML, PMP22, PNMA1, POF1B, POLR2B, POLR2D, POLR3B, POP5, PORCN, PPFIA4, PPIL1, PPP1R14A, PPP2CA, PPP2R1A, PPP3CA, PPP4R1, PPP5C, PPTC7, PRG3, PRKACG, PRKAR1A, PRKAR1B, PRKAR2B, PRKCB, PRKCD, PRKCE, PRMT1, PRNP, PRPS1, PRRC2A, PRRX2, PRSS22, PRUNE2, PSMA1, PSMA3, PSMA5, PSMB1, PSMB3, PSMB6, PSMB9, PSMD2, PSMD9, PSMG1, PSRC1, PTEN, PTGDS, PTH, PTHLH, PTP4A3, PTPRJ, PTPRK, PTPRT, PWP2, QKI, RAB11FIP3, RAB18, RAB22A, RAB29, RAB3A, RAC1, RAC2, RAD21, RAD23A, RAD51, RAD51AP1, RAD51C, RALGDS, RAMP3, RAN, RANBP17, RAP1GDS1, RARRES1, RASGRF1, RASSF2, RASSF7, RB1, RBM39, RBMXL1, RBP4, RCC1, RCC2, RCL1, RELA, REM1, RESF1, RET, REXO2, RFC5, RGCC, RGS10, RHBDD1, RHCE, RHOH, RHOU, RIDA, RIPK2, RNF24, ROBO1, ROR2, RPA1, RPL17, RPL32, RPL37, RPL37A, RPL38, RPL39, RPL6, RPS13, RPS14, RPS23, RPS6, RPS6KA2, RPS6KA5, RPS7, RPS9, RRP7A, RSPO3, RSRP1, RTL5, S100A4, S100A6, SAA1, SAE1, SAMD9L, SAMM50, SAP30, SAXO6, SCHIP1, SCN1B, SCNN1A, SCO2, SDF2, SDHB, SEC13, SEMA4A, SEMA6A, SERPINA1, SERPINB1, SERPIND1, SET, SF3B3, SFRP1, SFRP4, SGK1, SH2D4A, SH3GL1, SHCBP1, SIK2, SIPA1L2, SIPA1L3, SKA2, SKAP2, SKIDA1, SKP2, SLAIN1, SLAMF7, SLC17A3, SLC19A1, SLC22A8, SLC25A15, SLC25A20, SLC25A4, SLC33A1, SLC35A3, SLC39A9, SLC3A2, SLC67A1, SLC6A8, SLC7A7, SLC8A1, SLC9A1, SLTM, SMARCA4, SMARCD1, SMC1A, SMPDL3A, SNRPA1, SNRPD2, SNW1, SOCS2, SOCS3, SOCS5, SORL1, SOS1, SOX17, SOX18, SOX4, SP100, SPARC, SPATA2L, SPATS2, SPC25, SPG11, SPI1, SPINK1, SPTLC2, SRA1, SRC, SRCAP, SREK1, SRF, SRI, SRPK1, SRSF1, SRSF3, SRSF6, SSPN, ST8SIA4, STAMBPL1, STAT5A, STC1, STK17A, STMN1, STX6, STYK1, STYXL1, SUGP1, SURF6, SYMPK, SYNE3, SYNM, TAF13, TAF6L, TAGLN, TAL1, TAL2, TALDO1, TAPBPL, TBKBP1, TBL1XR1, TCEAL1, TCEAL9, TCOF1, TES, TESC, TESK1, TEX30, TFCP2L1, TFPI2, TGFA, TGM3, THY1, TIA1, TK1, TK2, TLE2, TLN2, TLR3, TM4SF1, TM9SF3, TMEM143, TMEM14B, TMEM47, TMEM64, TMEM65, TMEM87B, TMOD3, TMSB4X, TMX1, TNC, TNFAIP2, TNFRSF11A, TNFRSF11B, TNFRSF13C, TNFRSF1A, TNIP1, TNNT2, TNS4, TOB1, TOP1, TOP2B, TOPBP1, TOR4A, TP53BP1, TPR, TRAF4, TRAPPC10, TRH, TRIB3, TRIM37, TRIQK, TSC22D3, TSPAN8, TSPYL1, TTC1, TTC39B, TTI1, TUBA1A, TUBB, TUBB6, TUBD1, TUSC3, TWF2, TYK2, TYMS, U2AF1, UBAP1, UBE2Q1, UBE4A, UBR3, UCHL1, UCK2, UCKL1, UCP1, UGDH, ULBP2, UQCRB, USO1, VAMP4, VAMP7, VAPB, VCAM1, VCAN, VCL, VEGFA, VNN1, VPS37C, VPS8, VSIG4, WFDC1, WFDC2, WLS, WNK2, WNT7B, WTAP, WWOX, WWTR1, XPO1, XRCC5, YAF2, YES1, YPEL4, YPEL5, YWHAQ, ZBTB48, ZBTB8A, ZC2HC1A, ZEB1, ZFPL1, ZG16B, ZIC2, ZKSCAN1, ZMYND8, ZNF112, ZNF174, ZNF207, ZNF211, ZNF24, ZNF263, ZNF267, ZNF317, ZNF350, ZNF365, ZNF366, ZNF532, ZNF548, ZNF749, ZNF808, ZRSR2, ZSCAN12, ZWINT

Column: 1476-4598-12-70-S6.xlsx-c2_all_v3_1_symbols_7ARACNE_FAe-Unnamed_90
Genes (1080): AAAS, AADAT, AAK1, ABCB6, ABCG8, ABL1, ACAA2, ACLY, ACO1, ACOT7, ACP6, ACSL1, ACSL3, ACSL4, ACTB, ACTC1, ACTG2, ACTN4, ADA, ADAM17, ADAM23, ADAM32, ADAM8, ADD3, ADGRE1, ADIPOR2, AEBP1, AGT, AHNAK2, AHSG, ALDH9A1, ALOX5, AMDHD2, ANAPC10, ANAPC7, ANGPT1, ANGPTL2, ANKH, ANKRD1, ANP32A, ANPEP, ANXA1, ANXA2R, ANXA3, ANXA5, APBA2, APRT, AQP1, AQP3, AREG, ARFGEF3, ARHGAP45, ARHGEF12, ARHGEF3, ARL4C, ARL6IP5, ARPC1B, ARSD, ARSK, ASCC2, ASCL2, ASPA, ASPM, ASPN, ATAD2, ATF4, ATP5F1D, ATP5PD, ATP6V0A1, ATP6V0B, ATP6V1E1, ATP9A, ATXN7L1, AURKB, AXL, AZI2, B4GALNT1, B4GALT4, BAIAP3, BANK1, BBS4, BBX, BCL11A, BCL6, BHLHE40, BID, BLM, BLVRB, BMI1, BMP1, BMP5, BMP7, BNIP3L, BRD3, BRDT, BSPRY, BTBD9, BUB1B, BYSL, C11orf65, C1S, C1orf21, C2CD2, C4orf46, C5AR2, C7, C8B, CA8, CAAP1, CABP7, CACNA1E, CACNA2D2, CACYBP, CALM1, CALM3, CAPN13, CAPNS2, CAPZA2, CAPZB, CASP1, CASP4, CASP6, CASP9, CAV2, CBX3, CCDC141, CCL13, CCL20, CCN5, CCNA2, CCNB1, CCND3, CCNE1, CCNK, CD151, CD177, CD247, CD44, CD47, CD69, CD93, CD99L2, CDC27, CDC34, CDC42EP4, CDC45, CDH1, CDH2, CDK1, CDK2AP2, CDK5R1, CDK6, CDKN1C, CDKN3, CDS1, CDT1, CEBPD, CENPU, CEP15, CEP44, CEP97, CERS3, CFAP126, CFAP20, CFB, CFLAR, CHAF1A, CHEK2, CHMP4A, CHMP6, CHRD, CHST9, CIC, CLDN14, CLDN6, CLEC3B, CLK1, CLN8, CNN1, CNPY4, COA1, COA7, COL5A3, COL7A1, COL9A2, COLEC12, COMMD8, COPB1, COPS7A, COTL1, CPD, CPE, CPNE3, CPXM1, CREB3L2, CREBBP, CREM, CRISP1, CRTAM, CRY1, CRYBB3, CRYGS, CSF3, CSNK2B, CSPP1, CTH, CTNNA2, CTR9, CTSB, CTSE, CTSH, CTSS, CUL7, CX3CL1, CXCL1, CXCL13, CXCL5, CXCL8, CXXC5, CYFIP1, CYLD, CYP1A1, CYP24A1, CYP3A5, CYP4F12, CYP4F2, CYTIP, CYYR1, DAZ4, DCAF11, DCAF6, DCN, DDX27, DEF6, DEGS1, DELE1, DFFA, DHCR24, DHRS3, DIMT1, DKK2, DMD, DNAI1, DNAJB2, DNAJB6, DNAJC4, DNASE1L3, DNM3, DPP4, DPYSL2, DR1, DRD5, DSC3, DSCAM, DTL, DTNA, DTNB, DUSP18, DUSP2, DUSP5, DYNAP, DZANK1, E2F8, EBF3, ECE2, ECT2, EDF1, EDN1, EFNA5, EFNB2, EFS, EGR1, EIF2S2, EIF4E3, ELOVL7, EMC2, EMP1, ENO2, ENO3, ENPP4, ENSA, EPB41L3, EPGN, EPPK1, ERGIC2, ESYT2, EXOC2, EXOSC1, EXOSC4, EXOSC9, EXT2, EXTL3, EZR, F2RL1, F3, F7, FAM162A, FAM3A, FAM3C, FBXO21, FBXO3, FBXW10B, FCGR2B, FCGR3A, FEZ1, FGF19, FGFR1, FGFR2, FKBP1B, FKBP5, FNDC3B, FOLH1, FOXA1, FOXM1, FOXN3, FOXO3, FRY, FTH1, FUS, FUT4, FZD2, FZD4, GABRB1, GAL, GAL3ST1, GALNT10, GAS2, GAS2L2, GATA3, GATAD1, GATD3, GBP1, GCDH, GDPD2, GFOD1, GGCX, GGPS1, GGT5, GGT6, GHR, GIGYF2, GJA4, GLB1, GLYR1, GMPS, GNAL, GNAQ, GNAS, GNG10, GNLY, GPC1, GPC4, GPR18, GPR35, GPSM3, GRHPR, GRIN1, GRIN2A, GSDMB, GSN, GSR, GSTK1, GSTM1, GTF3C2, GUCY1B1, H1-10, H1-4, H2AC14, H2AC6, H2BC21, H3C12, H3C4, H4C8, HCK, HDAC5, HDGF, HDIP1, HECTD4, HEPH, HERPUD1, HEXB, HHATL, HIBCH, HIF1A, HIPK2, HIVEP2, HLA-DRA, HMCES, HNRNPAB, HNRNPH1, HNRNPH3, HRAS, HRC, HRH1, HS3ST3B1, HSD11B1, HSPA1B, HSPA2, HSPA4, HSPA5, HSPA9, HTATIP2, HTR1A, IARS1, ICAM2, ID2, ID3, IFI27, IFIT1, IFITM10, IFNA14, IFNA2, IFNA21, IFNGR1, IFT172, IFT80, IGF2BP2, IGFBP3, IGFBP4, IGFBP6, IGSF3, IL17RA, IL18, IL1A, IL1B, IL1RAP, IL2, IL36RN, IL6ST, IL7R, IMP4, INA, IREB2, IRF7, ITCH, ITGA1, ITGA3, ITGB3, ITK, ITM2A, ITPA, ITPR1, ITPR3, JAG1, JAK3, JAM3, JMJD4, JMJD6, JUN, JUNB, KAT2A, KAT2B, KCNAB2, KCNB2, KCND2, KCNJ10, KDM1B, KDM3A, KIDINS220, KIF14, KIF1B, KIF23, KIFC2, KLF4, KLF6, KLF9, KLHL42, KMT2A, KPLCE, KRT222, KRT31, KRT83, LAMP5, LAPTM4A, LARGE2, LARP6, LCN2, LDAF1, LDHAL6A, LEP, LEPR, LGALS3BP, LHFPL2, LILRA2, LIMS1, LLGL2, LMAN2, LMCD1, LMO2, LMOD2, LPAR3, LPP, LRP5, LSM2, LST1, LTB, LTC4S, LUM, LURAP1L, LYRM1, LZTFL1, MAFB, MAG, MALL, MAML2, MAN2A1, MAOA, MAP2, MAP2K3, MAP3K2, MAP3K5, MAPK1, MAPK3, MAPKAP1, MAPRE2, MAPT, MARCHF2, MARCKSL1, MATN2, MATN4, MAZ, MBD1, MBNL2, MBP, MBTPS2, MCL1, MCM2, MCM7, MCU, MED23, MED30, MEGF9, MEIS1, MELK, MELTF, MFAP4, MFSD1, MGST3, MLLT11, MLNR, MLXIPL, MME, MMP13, MMP14, MMP7, MMP9, MORC3, MPDU1, MPP3, MPZL1, MPZL3, MRC1, MRPL28, MRPL30, MRPL45, MRPL46, MRPL57, MRPS26, MS4A6A, MT2A, MTF2, MTHFD2, MTRFR, MUC7, MXRA8, MYB, MYO16, MYO9B, MYOC, NAGK, NAGLU, NCALD, NCAPG, NCAPH, NCOA1, NCOA6, NCOR2, NDC80, NDNF, NDRG1, NDUFA10, NDUFB1, NDUFB5, NEDD9, NELFA, NELFE, NFIB, NID1, NID2, NIN, NIPAL4, NKIRAS2, NKX2-4, NLRC3, NLRP3, NMBR, NME1, NME4, NOD2, NOL4, NOL6, NOTCH3, NPBWR2, NPC1, NPPC, NPY1R, NR2F2, NRARP, NRAS, NRF1, NRG1, NRIP1, NRN1, NSD3, NSMCE3, NTMT1, NUB1, NUCB2, NUDT1, NUDT4, NUDT6, NUF2, NUMA1, NUP43, NUSAP1, OAT, OBI1, OBSCN, OBSL1, OCA2, ODC1, OGG1, OR1I1, OR56B1, OR6Q1, OR7D4, ORAI3, ORC6, OSBPL5, OSER1, P2RX7, P2RY6, P4HA1, PACS1, PAICS, PAIP2, PAK1IP1, PALLD, PAN2, PAPOLA, PARVA, PARVB, PATZ1, PBK, PCCB, PCF11, PCLAF, PCMTD1, PCNA, PCYOX1, PDE1C, PDGFA, PDGFD, PDGFRB, PDGFRL, PDLIM2, PDPN, PDZRN3, PEX11B, PFKP, PGF, PHC2, PHF12, PI16, PI3, PIBF1, PIGC, PIK3CB, PIK3CD, PIK3R1, PIK3R2, PIP4K2A, PIR, PKDCC, PKIB, PKP4, PLA2G12A, PLAG1, PLAU, PLAUR, PLCB1, PLCB2, PLCZ1, PLEKHA5, PLEKHB2, PLEKHF2, PLEKHG2, PLG, PLOD2, PLXNA3, PLXNC1, PNPLA8, PODNL1, POLG2, POLR1C, POLR2E, POLR2K, POLR2L, POLR3A, POLR3E, POMC, PPARGC1B, PPID, PPM1A, PPM1G, PPP1R13L, PPP1R15A, PPP1R15B, PPP1R16B, PPP1R17, PPP1R2, PPP1R3C, PPP2R1B, PPP2R3C, PPP2R5D, PPP5C, PPP6C, PRAG1, PRC1, PRDM14, PRDX2, PRELP, PRF1, PRKAG3, PRKAR1B, PRKAR2A, PRKCE, PRKCG, PRKCSH, PRKD3, PRKDC, PRLR, PRND, PRORP, PRR5, PSEN1, PSMA1, PSMA2, PSMA3, PSMB2, PSMB4, PSMD10, PSMD14, PSMD2, PSMD3, PSMF1, PTBP3, PTDSS2, PTGIR, PTGS1, PTMA, PTPN9, PTPRC, PTPRM, PTPRN2, PXK, PYGL, PYGM, PYGO2, QKI, RAB11FIP2, RAB14, RAB27B, RAB35, RAB4A, RABIF, RAC1, RAD51AP1, RAD52, RAD9A, RAET1E, RAF1, RANBP1, RAPGEF2, RARRES2, RASA2, RASAL2, RASSF5, RBBP5, RBP4, RBPMS, RBSN, RCAN2, RCOR1, RDM1, RECQL, REEP6, REG4, RELN, RETN, RFLNB, RFX5, RHEBL1, RHOA, RHOB, RILPL1, RIMOC1, RITA1, RMND5B, RNASE10, RNASE3, RNF130, RNF144A, RNF213, RNF40, RNF41, RNF6, RPL13A, RPL22L1, RPL27, RPL34, RPL36, RPL38, RPS10, RPS12, RPS13, RPS14, RPS20, RPS21, RPS24, RPS4Y1, RPS6KA2, RPS6KA5, RPS6KB2, RPS7, RPS8, RRAGD, RRM2, RSAD2, RSF1, RTKN2, RTN3, RTTN, RUNX1, RWDD3, RXRG, S100A4, S100A6, S1PR3, SALL3, SAT1, SATB1, SBNO2, SC5D, SCD5, SCHIP1, SCIN, SCNM1, SCNN1A, SCRT1, SDHC, SEC11C, SEC24C, SECISBP2L, SELENOW, SEMA7A, SEPTIN5, SERP1, SERPINB3, SETD5, SETD7, SETDB1, SF3A3, SF3B4, SFI1, SH3BP5, SH3GL2, SHMT2, SKA1, SLAMF6, SLC12A6, SLC18A2, SLC19A2, SLC1A5, SLC20A1, SLC25A10, SLC25A38, SLC25A42, SLC29A2, SLC2A1, SLC35A1, SLC38A1, SLC38A10, SLC38A3, SLC43A1, SLC44A1, SLC4A10, SLC67A2, SLC7A6, SLCO2B1, SLCO4A1, SLCO4C1, SLX4IP, SMAD7, SMARCAD1, SMG1, SMOX, SMS, SMTN, SNAI1, SNCAIP, SNED1, SNRPA1, SNRPB, SNRPD3, SNRPF, SNX19, SNX4, SOD2, SORL1, SOX12, SOX21, SP1, SPACA9, SPAG4, SPARC, SPATS2L, SPEG, SPO11, SPON1, SPRED1, SPRY1, SPTBN4, SPTLC1, SRC, SRD5A3, SRGAP2, SRGN, SRI, SRSF12, ST3GAL1, STAC2, STAT1, STEAP3, STIL, STK11, STOM, STX1A, STX3, STX6, SUCO, SUFU, SUGP1, SUN2, SUPT5H, SYCE2, SYK, SYNJ2BP, SYT1, TAB2, TAF1, TAF9, TARDBP, TBC1D16, TBL1X, TBP, TCEA2, TCF4, TCF7, TCP1, TDO2, TENT5A, TESK1, TFDP1, TFPI2, TGFB1, TGFBR1, TGM2, THBS4, THOC7, TIMM23, TIPE2, TIPIN, TLN1, TLR10, TM4SF1, TMEM123, TMEM131L, TMEM231, TMEM243, TMEM97, TMPO, TMPRSS11E, TNFAIP3, TNFRSF14, TNFRSF17, TNFRSF19, TNFSF10, TNFSF15, TNPO1, TNPO2, TOLLIP, TOMM40, TOP2A, TOP6BL, TPCN1, TPX2, TRA, TRAM2, TRAT1, TREM2, TRIB3, TRIM22, TRIM26, TRIM37, TRPM2, TSC22D1, TSPAN4, TSPAN9, TST, TTC39C, TUBA4A, TUBB2A, TUBB6, TUBGCP4, TWIST2, TXNDC9, TXNIP, TYK2, UBAC1, UBE2E3, UBE2N, UBE3C, UCHL5, UCP2, UPK1A, UPP1, URB2, URGCP, USH1G, USP32, UTP25, UTP4, UVRAG, VAX1, VCAM1, VDAC1, VIM, VPS4B, VPS52, VWF, WARS2, WASF3, WDR1, WDR62, WEE1, WFIKKN2, WHR1, WIPF1, WIPI1, WNT8A, WT1, WWC1, XPO1, XPO6, XRCC5, XRN2, XYLB, YES1, ZBTB18, ZFP36L1, ZNF133, ZNF22, ZNF257, ZNF277, ZNF532, ZNF652, ZNF703, ZNF770, ZNF827
